Paper: PMC12553784
Source: Rummagene, which extracts columns of genes from supplementary tables. Genes are given as human symbols even where the study used another organism, and not in the table's order.

Column: 18_2025_5866_MOESM1_ESM.docx-1-Gene
Genes (10): ERN1, PARP1, BCL2, ATF3, DES, DDIT3, BAX, ACTB, TJP1, HSPA5

Column: 18_2025_5866_MOESM1_ESM.docx-3-Primary_antibodies
Genes (15): BCL2, ERN1, PARP1, SYNPO, ATF4, DDIT3, MYC, HSPA5, BAX, WT1, ATF3, EIF2AK3, ATF6, TJP1, GAPDH
